Paper: PMC3038989
Source: Rummagene, which extracts columns of genes from supplementary tables. Genes are given as human symbols even where the study used another organism, and not in the table's order.

Column: v1.xml-TABLE_3-TLR
Genes (9): TLR5, TLR1, TLR6, TLR8, TLR3, TLR9, TLR4, TLR7, TLR2
